Paper: PMC6823490
Gene lists read by software from the paper's tables and supplementary files (Rummagene). Names were converted to human gene symbols, whatever the organism studied; row order is not kept.

Column: 41467_2019_12760_MOESM12_ESM.xlsx-Supplementary_Data_11-Supplementary_Data_11_Gene-products_nominated_in_the_meta-analysis_for_systemic_sclerosis_and_their_related_drugs
Caption: (CD80, BLK, TNFSF4, IL12A, DRD4, PSMD3, FDFT1) in the Open Targets Platform33 (Supplementary Data **11**)  Dataset 11
Genes (7): CD80, TNFSF4, BLK, DRD4, PSMD3, IL12A, FDFT1

Column: 41467_2019_12760_MOESM6_ESM.xlsx-Supplementary_Data_5-Unnamed_13
Caption: especially with other two ADs: systemic lupus erythematosus and primary biliary cholangitis (Supplementary Data **5**)  Dataset 5
Genes (8): CSK, IKZF3, DGKQ, NFKB1, IL12RB2, TNIP1, NAB1, STAT4

Column: 41467_2019_12760_MOESM5_ESM.xlsx-Supplementary_Data_4-Unnamed_5
Caption: ≥ 0.6, respectively (ARHGAP31, IRF7, GSDMB, NUP85-GRB2, and IL12RB1) (Supplementary Fig. 3, Supplementary Data **4**)  Dataset 4
Genes (7): GSDMB, TMEM39A, IRF7, ZPBP2, MRPS7, IL12RB1, CDHR5

Column: 41467_2019_12760_MOESM8_ESM.xlsx-Supplementary_Data_7-Unnamed_3; 41467_2019_12760_MOESM8_ESM.xlsx-Supplementary_Data_7-Unnamed_4
Caption: predicted gene functions23. Significant gene prioritization p values were found in 19 of the 2**7**  Dataset 7
Genes (28): ARMC7, NEMP2, ORMDL3, POGLUT1, CD247, CD80, IL12RB2, IRF5, IKZF3, NT5C, MAST3, STAT4, IRF8, TNFSF4, GSDMB, NFKB1, NAB1, PXK, TNIP1, GGA3, SCAMP2, CSK, TSPAN32, ARHGAP31, ULK3, BLK, IRF7, IL12RB1

Column: 41467_2019_12760_MOESM4_ESM.xlsx-Supplementary_Data_3-Unnamed_5
Caption: Supplementary Figure **3**  Dataset 3
Genes (84): SCAMP2, MPI, STARD3, SCAMP5, SERBP1, BLK, TMEM175, IL12RB2, PSMD3, IFT80, MED24, NFKB1, ABHD6, LMAN1L, ANXA6, TIMMDC1, IDUA, TMEM80, TNIP1, MANBA, IL12RB1, FAM219B, ULK3, UVSSA, RPP25, RAB2A, IRF5, PTDSS2, PHRF1, PDHB, IQCN, HRAS, DNASE1L3, UBE2D3, CSK, NEIL2, LLGL2, FGFRL1, HIBCH, ERBB2, GARIN1A, PNMT, DEAF1, NUP85, BDH2, TSPAN32, CD81, POGLUT1, CYP1A1, NT5C, DGKQ, MRPS7, LMNTD2, FLNB, GGA3, FDFT1, SLC16A5, PHLDB1, ARMC7, C11orf21, RPP14, DRD4, ZPBP2, IRF7, DDX6, PPCDC, CD247, GSDMA, ORMDL3, FAM167A, TREH, LRRC56, ASCL2, PXK, PGAP3, IL12A, GSDMB, EPS8L2, TNPO3, CPLX3, GAK, SLC26A1, RNH1, IKZF3

Column: 41467_2019_12760_MOESM4_ESM.xlsx-Supplementary_Data_3-Unnamed_9
Caption: Supplementary Figure **3**  Dataset 3
Genes (85): DRD4, DGKQ, ORMDL3, PPCDC, CD81, IL12RB1, RNH1, IL12A, PHLDB1, PXK, BDH2, IKZF3, TSPAN32, CYP1A1, LMNTD2, CD247, TNPO3, IRF7, FLNB, ERBB2, FAM167A, BLK, C11orf21, DDX6, HRAS, SLC16A5, FGFRL1, UBE2D3, PSMD3, LMAN1L, NAB1, CPLX3, LLGL2, NT5C, IL12RB2, MED24, IQCN, NFKB1, SLC26A1, ASCL2, IDUA, GAK, RPP25, UVSSA, ABHD6, PHRF1, MPI, RAB2A, DNASE1L3, IRF5, TIMMDC1, CSK, POGLUT1, SCAMP5, SCAMP2, FAM219B, GARIN1A, ZPBP2, LRRC56, GSDMB, ANXA6, RPP14, GSDMA, EPS8L2, TREH, PTDSS2, PDHB, IFT80, DEAF1, SERBP1, STARD3, ARMC7, GGA3, FDFT1, ULK3, MANBA, PNMT, TMEM80, TNIP1, HIBCH, NEIL2, TMEM175, PGAP3, MRPS7, NUP85

Column: 41467_2019_12760_MOESM10_ESM.xlsx-Supplementary_Data_9-Supplementary_Data_9_Non-HLA_loci_Associated_with_SSc_clinical_subphenotypes
Caption: representing 15 new genome-wide significant signals for lcSSc and 3 for dcSSc (Supplementary Data **9**)  Dataset 9
Genes (13): IRF8, TNIP1, IL12A, MERTK, DGKQ, STAT4, CD247, ANKRD12, IL12RB1, DDX6, IL12RB2, ATG5, CSK

Column: 41467_2019_12760_MOESM3_ESM.xlsx-Supplementary_Data_2-Unnamed_6
Caption: prioritization accuracy, the probabilistic method integrated association strength with functional annotation data (Methods). Eighteen (7**2**)  Dataset 2
Genes (22): ARHGAP31, PDHB, ZPBP2, CSK, IL12RB1, CDHR5, NUP85, NAB1, ATG5, GSDMB, TNIP1, IL12RB2, PXK, ABHD6, NFKB1, IKZF3, PHRF1, RAB2A, STAT4, CD247, DDX6, FLNB
